Paper: PMC5069896
Source: Rummagene, which extracts columns of genes from supplementary tables. Genes are given as human symbols even where the study used another organism, and not in the table's order.

Column: 12885_2016_2843_MOESM1_ESM.docx-0-Gene
Genes (6): STAT3 CXCL12 NFKBIE IL6 NFKBIA NFKBIB
